Gene lists read by software from the paper's tables and supplementary files (Rummagene). Names were converted to human gene symbols, whatever the organism studied; row order is not kept.

Genes (10): AKT1, BCL2, CCND1, EGFR, ESR1, GAPDH, HIF1A, JUN, MTOR, SCN5A
Column: v1.xml-Table_3-Gene

Paper: PMC13516252
